Paper: PMC10916690
Gene lists read by software from the paper's tables and supplementary files (Rummagene). Names were converted to human gene symbols, whatever the organism studied; row order is not kept.

Column: Table2.DOCX-0-Gene_symbol
Genes (9): ALAS1, AOC3, ATOSA, FOSL1, FTL, IL16, MARF1, RAB11FIP3, ZNF222
